Paper: PMC3734172
Source: Rummagene, which extracts columns of genes from supplementary tables. Genes are given as human symbols even where the study used another organism, and not in the table's order.

Column: 1746-6148-9-145.nxml--Cellmediators_mol_biomarkers
Caption: A summary of the median mRNA expression levels is presented in Table **3**  Median and first to third quartile of all mRNA expression levels for free-ranging porpoises, porpoises in rehabilitation and in human care (normalised number of copies)HSP70HPTNFαCRPIL-10
Genes (5): IL10, GAPDH, YWHAZ, HP, CRP
